Source: Rummagene, which extracts columns of genes from supplementary tables. Genes are given as human symbols even where the study used another organism, and not in the table's order.

Genes (13): PPARGC1A MRPL24 SOD2 PPARGC1B TFAM NDUFA9 UQCRC2 SOD1 PUSL1 OXA1L MIEF1 GAPDH CAT
Column: 41598_2025_Article_93661.nxml-Table_1-Gene

Paper: PMC12033344
